Paper: PMC4871871
Source: Rummagene, which extracts columns of genes from supplementary tables. Genes are given as human symbols even where the study used another organism, and not in the table's order.

Column: Table1.XLS-Sheet1-Supplementary_Table_1_Primers_used_for_RT-qPCR
Caption: The Primer sequences used for the amplification of genes are listed in Supplementary Table **1**  Click here for additional data file
Genes (25): CCL2 CCL3 CCL4 CCL7 CCR1 CD19 CD274 CD4 CD74 CD8A CIITA CXCL1 CXCL10 CXCL11 CXCL9 CXCR3 GAPDH ICOS IFIH1 IL6 IRF7 IRF9 ISG15 RIGI RNF125
